Paper: PMC5182011
Source: Rummagene, which extracts columns of genes from supplementary tables. Genes are given as human symbols even where the study used another organism, and not in the table's order.

Column: ijo-50-01-0049.nxml--Gene
Caption: multiple members of this family (MT1F, MT1X, and MT2A, by a factor of ≥2) (**Table V**)  MCF-7 cells treated for 1 week with 25 mM ethanol were analyzed for gene expression using DNA microarray analysis.aMT1AMT1BMT1FMT1GMT1HMT1LMT1XMT2AMT3MT4
Genes (7): ALDH2, DLL1, DNER, HEY1, JAG1, NANOG, SOX4

Column: ijo-50-01-0049.nxml--Gene_ID
Genes (9): MT1A, MT1B, MT1F, MT1G, MT1H, MT1X, MT2A, MT3, MT4

Column: ijo-50-01-0049.nxml--A_Selected_genes_with_relevance_to_breast_cancer_that_are_upregulated_after_long-term_exposure_to_ethanol
Genes (14): FGB, FN1, GDF15, ITGB6, KRT15, KRT81, OAS1, PGR, PLAT, SAMD9, SERPINA3, STEAP4, TP53INP1, TP63
